Gene lists read by software from the paper's tables and supplementary files (Rummagene). Names were converted to human gene symbols, whatever the organism studied; row order is not kept.

Genes (9): F2, JUN, CFTR, F3, ATP5PF, F5, CD1A, GTF3A, CD1D
Column: mmc1.xlsx-primer_information-Primer_used_in_3C-qPCR

Paper: PMC11413669
